Source: Rummagene, which extracts columns of genes from supplementary tables. Genes are given as human symbols even where the study used another organism, and not in the table's order.

Genes (15): ABL2, AGK, BTK, CDK1, CSK, ERLIN2, LYN, MTOR, NME1, NME2, PDXK, PI4KA, PRKDC, SQSTM1, YES1
Column: MD-011-D0MD00049C.nxml--Gene_name
Caption: analysis as pulled down with immobilized compound 13 (Table S1†), there were 16 kinases (**Table 2**)  Kinases identified in the pull down assay with compound 13 as baitPRKDCLYNERLIN2YES1BTKMTORCSKAGKCDK1NDKAGLPKABL2PDXKNDKBPI4KASQSTM1

Paper: PMC7557569
